Paper: PMC11647141 (part 1 of 2)
Gene lists read by software from the paper's tables and supplementary files (Rummagene). Names were converted to human gene symbols, whatever the organism studied; row order is not kept.

Column: mmc6.xlsx-Table_S5A-Unnamed_4
Genes (130): ACER2, ANXA5, ARL4C, ATOX1, B2M, BCAM, BCL2A1, BGN, BIRC3, BTG1, BUD23, CCL2, CCL20, CD46, CDH1, CEBPD, CLU, CRABP2, CST6, CYBA, CYP4B1, DBNDD2, DDIT3, ECRG4, EFEMP1, EFHD2, EIF2S3, EIF2S3B, ELF3, ENPP3, EVA1C, F3, FABP5, FAM107B, FOXQ1, G0S2, GADD45B, GATA3, GCLM, GDPD2, GLRX, GLUL, GNG11, GPRC5A, GRN, GUCA2A, H2AZ1, HERPUD1, HES1, HPGD, HS3ST1, HSPB1, ICAM1, ID1, IER3, IFNGR1, IL10RB, IQGAP2, ISG20, JUN, JUND, KCNE3, KLF10, KRT18, LRP10, LTB, MAL, MFGE8, MIF, MKRN1, MMP13, MMP7, MRPL52, MSLN, MT1A, MT1B, MT1F, MT1G, MT1H, MT1HL1, MT1M, MT1X, MUC1, MVB12A, NME1, NRN1, P4HA1, PADI1, PANK4, PAX6, PDZK1IP1, PLAC8, PLEKHS1, PLIN2, PMEPA1, POLR2J3, PPP2R5A, PRDX2, PRDX6, PROM1, PTGES, PYCARD, RAB34, RASSF9, RND3, RNF125, RSPH4A, S100A9, SAT1, SELENOM, SERPINE2, SFN, SKIL, SOD2, SORBS2, STOM, SYT16, TCF4, TGFBI, TIMP1, TMEM92, TUBA1A, TUBB, TUBB4A, TXN, TXNIP, UPK3BL1, UPK3BL2, VAV3, VWA5A

Column: mmc6.xlsx-Table_S5A-Unnamed_5
Genes (104): ACER2, ANXA5, ARL4C, ATOX1, B2M, BCAM, BCL2A1, BGN, BIRC3, BTG1, BUD23, CCL20, CCL7, CDH1, CLU, CRABP2, CST6, CYBA, CYP4B1, DBNDD2, DDIT3, DSG2, ECRG4, EFEMP1, EFHD2, EIF2S3, ELF3, ENPP3, EVA1C, F3, FAM107B, FTL, G0S2, GADD45B, GATA3, GDPD2, GLRX, GLUL, GNG11, GPRC5A, GRN, GUCA2A, H2AZ1, HERPUD1, HPGD, HSPB1, ICAM1, ID1, IER3, IFNGR1, IQGAP2, ISG20, JUND, KCNE3, KLF10, KRT18, LTB, MAL, MFGE8, MMP13, MMP7, MRPL52, MT1E, MUC1, MVB12A, NRN1, P4HA1, PADI1, PANK4, PDZK1IP1, PLAC8, PLEKHS1, PLIN2, PMEPA1, PPP2R5A, PRDX2, PRDX6, PROM1, PTGES, PYCARD, RAB34, RASSF9, RND3, RNF125, RPLP0, RSPH4A, SAA1, SAT1, SELENOM, SERPINE2, SFN, SKIL, SOD2, SORBS2, STOM, SYT16, TCF4, TGFBI, TIMP1, TMEM92, TUBB4A, TXNIP, VAV3, VWA5A

Column: mmc6.xlsx-Table_S5A-Unnamed_6
Genes (100): ACER2, ANXA5, ARL4C, B2M, BCAM, BCL2A1, BGN, BTG1, BUD23, CCL2, CDH1, CEBPD, CLU, CRABP2, CST6, CYBA, CYP4B1, DBNDD2, DDIT3, ECRG4, EFEMP1, ELF3, ENPP3, EVA1C, F3, FABP5, FOXQ1, FTL, G0S2, GADD45B, GATA3, GCLM, GDPD2, GLUL, GPRC5A, GRN, H2AZ1, HERPUD1, HES1, HPGD, HPS5, HS3ST1, HSPB1, ICAM1, ID1, IER3, IFNGR1, IL10RB, IQGAP2, ISG20, KCNE3, KLF10, KRT18, LRP10, MAL, MFGE8, MIF, MKRN1, MMP13, MMP7, MRPL52, MVB12A, NME1, NRN1, P4HA1, PADI1, PANK4, PAX6, PLEKHS1, PLIN2, PMEPA1, PPP2R5A, PRDX2, PRDX6, PROM1, PTGES, PYCARD, RAB34, RASSF9, RND3, RNF125, RPLP0, RSPH4A, SAT1, SELENOM, SERPINE2, SKIL, SOD2, SORBS2, STOM, SYT16, TCF4, TGFBI, TIMP1, TMEM92, TUBB, TUBB4A, TXNIP, VAV3, VWA5A

Column: mmc6.xlsx-Table_S5B-Unnamed_4
Genes (137): ACER2, ACTG1, ANKRD1, ANXA1, ANXA2, APOL1, APOL2, APOL3, APOL4, ARL4C, ARL6IP5, ASS1, ATOX1, ATP1A1, BCAM, BEX1, BEX2, BGN, BHLHE40, BPGM, BSG, BTG1, CALD1, CARHSP1, CCL2, CCND1, CDH6, CDKN1A, CEBPD, CNN3, COL5A2, CST6, CYBA, CYP4B1, DPP7, DRAXIN, DST, DUSP9, ECRG4, EDN1, EFEMP1, EHD1, EIF2S3, EIF2S3B, ENPP3, FABP5, FADS3, FLNB, FN1, FOXQ1, G0S2, GATA3, GCLM, GLRX, GPC1, GUCA2A, H2AC18, HES1, ICAM1, IFNGR2, IQGAP2, ISG20, ITGAV, ITGB1, ITGB6, JPT1, JUND, KLF10, KRT18, KRT8, LAMA3, LAMB3, LAMC2, LIMA1, LTF, MAL, MARCKSL1, MDK, MDM2, MGST3, MLF2, MMP1, MSLN, MT1A, MT1B, MT1F, MT1G, MT1H, MT1HL1, MT1M, MT1X, MUC13, MUC5B, MYL9, NFKBIZ, NRN1, NUAK1, PADI1, PANK4, PBX1, PDGFA, PDZK1IP1, PFKP, PHLDA3, PLAC8, PLEKHS1, PLTP, PRDX2, PROM1, PTN, PXDC1, PYCARD, RBMS3, RNH1, RPS27L, RUNX1, S100A4, SELENOM, SERPINE1, SESN3, SKIL, SMC4, SORBS2, SPP1, SYT8, TAGLN, TGFB1, TGFB2, TGFBI, TIMP1, TIPARP, TP53INP1, TPM4, TSPAN1, TSPAN13, TUBA3D, WNT5B

Column: mmc6.xlsx-Table_S5B-Unnamed_5
Genes (109): ACER2, ANKRD1, ANXA1, ARL4C, ARL6IP5, ASS1, ATOX1, ATP1A1, BCAM, BGN, BHLHE40, BPGM, BSG, BTG1, CALD1, CARHSP1, CCL7, CCND1, CDH6, CDKN1A, CNN3, COL5A2, CST6, CYBA, CYP4B1, DPP7, DRAXIN, DST, DUSP9, ECRG4, EDN1, EFEMP1, EHD1, EIF2S3, ENPP3, FLNB, FN1, G0S2, GATA3, GLRX, GPC1, GUCA2A, H2AC18, ICAM1, IQGAP2, ISG20, ITGAV, ITGB1, ITGB6, JUND, KLF10, KRT18, LAMA3, LAMB3, LAMC2, LIMA1, LTF, MAL, MARCKSL1, MDM2, MGST3, MLF2, MMP1, MT1E, MUC13, MUC5B, MYL9, NFKBIZ, NRN1, NUAK1, PADI1, PANK4, PBX1, PDGFA, PDZK1IP1, PFKP, PLAC8, PLEKHS1, PLTP, PRDX2, PROM1, PTN, PXDC1, PYCARD, RBMS3, RNH1, RUNX1, S100A5, SAA1, SELENOM, SERPINE1, SESN3, SKIL, SMC4, SORBS2, SPP1, SYT8, TAGLN, TGFB1, TGFB2, TGFBI, TIMP1, TIPARP, TP53INP1, TPM4, TSPAN1, TSPAN13, TUBA3D, WNT5B

Column: mmc6.xlsx-Table_S5B-Unnamed_6
Genes (108): ACER2, ACTG1, ANKRD1, ANXA1, ANXA2, ARL4C, ARL6IP5, ASS1, ATP1A1, BCAM, BEX1, BGN, BHLHE40, BPGM, BTG1, CALD1, CARHSP1, CCL2, CCND1, CDH6, CDKN1A, CEBPD, CNN3, COL5A2, CST6, CYBA, CYP4B1, DPP7, DRAXIN, DST, DUSP9, ECRG4, EDN1, EFEMP1, EHD1, ENPP3, FABP5, FADS3, FLNB, FN1, FOXQ1, G0S2, GATA3, GCLM, GPC1, HES1, HPS5, ICAM1, IFNGR2, IQGAP2, ISG20, ITGAV, ITGB1, ITGB6, KLF10, KRT18, KRT8, LAMA3, LAMB3, LAMC2, LIMA1, LTF, MAL, MARCKSL1, MDK, MDM2, MGST3, MLF2, MUC13, MYL9, NFKBIZ, NRN1, NUAK1, PADI1, PANK4, PBX1, PDGFA, PFKP, PLEKHS1, PLTP, PRDX2, PROM1, PTN, PYCARD, RBMS3, RNH1, RPS27L, RUNX1, S100A4, SELENOM, SERPINE1, SESN3, SKIL, SMC4, SORBS2, SPP1, SYT8, TAGLN, TGFB1, TGFB2, TGFBI, TIMP1, TIPARP, TP53INP1, TPM4, TSPAN1, TSPAN13, WNT5B

Column: mmc6.xlsx-Table_S5C-Unnamed_4
Genes (219): ACTR2, ADAMTS1, ADAMTS5, ADGRG1, AFDN, AFF4, AGRN, AHR, ALDH1A1, AMD1, ANKRD1, APBB2, APOL1, APOL2, APOL3, APOL4, AREG, ARHGEF12, ARL4C, ASS1, ATOX1, ATP6V0B, BCAM, BCAT1, BEX1, BEX2, BGN, BHLHE40, BMPR2, BRD9, BTG1, BTG2, CAVIN1, CCL2, CCND1, CD46, CD9, CEACAM1, CEACAM3, CEACAM5, CEACAM6, CEACAM7, CEACAM8, CEBPD, CFB, CFI, CIB1, CLSTN1, CLTA, CLU, COL17A1, COL4A5, CRABP2, CRIM1, CST6, CXXC5, CYBA, DAG1, DBNDD2, DDIT3, DDX17, DEPP1, DKK1, DST, DUOXA2, DUSP9, ECE1, ECRG4, EFEMP1, EGFR, EIF2S3, EIF2S3B, EIF4G2, EIF5B, EMP3, ENPP3, EXT1, F3, FN1, FNBP1L, FST, GAS6, GATA3, GCLM, GLRX, GLS, GOLIM4, H2AC18, HNRNPA2B1, HNRNPM, HS6ST1, HSPB1, HSPG2, ICAM1, IER3, IFNGR2, IQGAP2, ITGA2, ITGA6, ITGB1, ITM2C, JPT1, JUN, KITLG, KLF10, KRT16, KRT4, KTN1, LAMA3, LAMA5, LAMB1, LRP1, LTB, LTF, LY96, LYPD2, LYPD6B, MAL, MDM2, MMP1, MSLN, MT1A, MT1B, MT1F, MT1G, MT1H, MT1HL1, MT1M, MT1X, MUC1, MUC13, MUC4, NEDD9, NFKBIA, NFKBIZ, NRN1, P4HA1, PADI1, PANK4, PAWR, PDGFA, PDIA3, PDLIM5, PDZK1IP1, PHACTR2, PHLDB2, PIK3R1, PLAC8, PLAU, PLEKHS1, PLTP, PMEPA1, PNN, PPBP, PRDX2, PRDX6, PROM1, PRRC2C, PRSS23, PSG1, PSG11, PSG2, PSG3, PSG4, PSG5, PSG6, PSG7, PSG8, PSG9, PTBP3, PXDC1, PYCARD, RBMS3, RDX, RFK, RND3, RTN4, S100A4, SDC1, SELENOM, SEMA3E, SERPINH1, SKIL, SLC12A2, SMAD5, SMAD7, SORBS2, SPARC, SPIN1, SPINK1, SPP1, SQOR, SRRM2, ST3GAL5, SYNE2, TAGLN, TDG, TFF3, TFPI, TFRC, TGFB2, TGFBI, TIMP1, TIPARP, TKT, TMEM106B, TMEM205, TMPRSS11A, TP63, TPM1, UPK3A, UTRN, VIM, VWA5A, WASF2, WLS, WNK1, WWTR1, ZFP36

Column: mmc6.xlsx-Table_S5C-Unnamed_5
Genes (177): ACTR2, ADAMTS1, ADAMTS5, ADGRG1, AFDN, AFF4, AGRN, AHR, ALDH1A1, AMD1, ANKRD1, APBB2, AREG, ARHGEF12, ARL4C, ASS1, ATOX1, ATP6V0B, BCAM, BCAT1, BGN, BHLHE40, BMPR2, BRD9, BTG1, BTG2, CAVIN1, CCL7, CCND1, CCND2, CD9, CES5A, CFI, CIB1, CLSTN1, CLTA, CLU, COL17A1, COL4A5, CRABP2, CRIM1, CST6, CYBA, DAG1, DBNDD2, DDIT3, DDX17, DEPP1, DKK1, DST, DUOXA2, DUSP9, ECE1, ECRG4, EFEMP1, EGFR, EIF2S3, EIF4G2, EIF5B, EMP3, ENPP3, EXT1, F3, FN1, FNBP1L, FST, GAS6, GATA3, GLRX, GLS, GOLIM4, H2AC18, HNRNPA2B1, HNRNPM, HS6ST1, HSPB1, HSPG2, ICAM1, IER3, IQGAP2, ITGA2, ITGA6, ITGB1, ITM2C, KITLG, KLF10, KTN1, LAMA3, LAMB1, LRP1, LTB, LTF, LY96, MAL, MDM2, MMP1, MT1E, MUC1, MUC13, MUC4, NCCRP1, NEDD9, NFKBIA, NFKBIZ, NRN1, P4HA1, PADI1, PANK4, PDGFA, PDIA3, PDLIM5, PDZK1IP1, PEBP1, PHACTR2, PHLDB2, PIK3R1, PLAC8, PLAU, PLEKHS1, PLTP, PMEPA1, PNN, PPBP, PRDX2, PRDX6, PROM1, PRRC2C, PRSS23, PTBP3, PXDC1, PYCARD, RBMS3, RDX, RFK, RND3, RTN4, S100A5, SAA1, SDC1, SELENOM, SEMA3E, SERPINH1, SKIL, SLC12A2, SMAD5, SMAD7, SORBS2, SPARC, SPIN1, SPINK1, SPP1, SQOR, SRRM2, ST3GAL5, SYNE2, TAGLN, TDG, TFPI, TFRC, TGFB2, TGFBI, TIMP1, TIPARP, TKT, TMEM106B, TMEM205, TMPRSS11A, TP63, TPM1, UPK3A, UTRN, VWA5A, WASF2, WLS, WNK1, WWTR1, ZFP36

Column: mmc6.xlsx-Table_S5C-Unnamed_6
Genes (167): ACTR2, ADAMTS1, ADAMTS5, ADGRG1, AFDN, AFF4, AGRN, AHR, ALDH1A1, AMD1, ANKRD1, APBB2, AREG, ARHGEF12, ARL4C, ASS1, ATP6V0B, BCAM, BCAT1, BEX1, BGN, BHLHE40, BMPR2, BRD9, BTG1, CAVIN1, CCL2, CCND1, CCND2, CD9, CEBPD, CIB1, CLSTN1, CLTA, CLU, COL17A1, COL4A5, CRABP2, CRIM1, CST6, CXXC5, CYBA, DAG1, DBNDD2, DDIT3, DDX17, DEPP1, DKK1, DST, DUOXA2, DUSP9, ECE1, ECRG4, EFEMP1, EGFR, EIF4G2, EIF5B, EMP3, ENPP3, EXT1, F3, FN1, FNBP1L, FST, GAS6, GATA3, GCLM, GLS, GOLIM4, HNRNPM, HPS5, HS6ST1, HSPB1, HSPG2, ICAM1, IER3, IFNGR2, IQGAP2, ITGA2, ITGA6, ITGB1, ITM2C, KITLG, KLF10, KRT4, KTN1, LAMA3, LAMB1, LTF, LY96, LYPD6B, MAL, MDM2, MUC13, NEDD9, NFKBIA, NFKBIZ, NRN1, P4HA1, PADI1, PANK4, PAWR, PDGFA, PDIA3, PDLIM5, PHACTR2, PHLDB2, PIK3R1, PLAU, PLEKHS1, PLTP, PMEPA1, PNN, PPBP, PRDX2, PRDX6, PROM1, PRRC2C, PRSS23, PTBP3, PYCARD, RBMS3, RDX, RFK, RND3, RTN4, S100A4, SDC1, SELENOM, SEMA3E, SERPINH1, SKIL, SLC12A2, SMAD5, SMAD7, SORBS2, SPARC, SPIN1, SPINK1, SPP1, SRRM2, ST3GAL5, SYNE2, TAGLN, TDG, TFF3, TFPI, TFRC, TGFB2, TGFBI, TIMP1, TIPARP, TKT, TMEM106B, TMEM205, TMPRSS11A, TP63, TPM1, UPK3A, UTRN, VIM, VWA5A, WASF2, WLS, WNK1, WWTR1, ZFP36

Column: mmc6.xlsx-Table_S5D-Unnamed_4
Genes (238): ABCA1, ACSL1, ACTN1, ADAMTS1, ADAMTS5, AGRN, ALDH1A1, ANKRD1, AOPEP, APBB2, APOL1, APOL2, APOL3, APOL4, AREG, ARL4C, ATF3, ATP6V0B, ATP6V0D2, BCAM, BGN, BMP2, BTG1, BTG2, C1GALT1, CALD1, CAVIN1, CCND1, CD47, CD74, CD9, CEACAM1, CEACAM3, CEACAM5, CEACAM6, CEACAM7, CEACAM8, CFB, CGNL1, CIB1, CLDN4, CLDN7, CLU, CMPK1, COL17A1, COX7A1, CRABP2, CST6, CTSA, CYBA, DAG1, DAPP1, DBNDD2, DDX46, DEPP1, DKK1, DST, DUSP9, ECE1, ECRG4, EDN1, EGFR, EIF2S3, EIF2S3B, ELF3, ELOVL5, ENPP3, EXT1, F3, FAM107B, FCMR, FERMT1, FLNA, FN1, FOS, FOSB, FOXQ1, FST, GABRP, GAS6, GATA3, GCLM, GLRX, GLS, GNG11, GOLIM4, GOT2, GPC1, GPRC5A, GUCA2A, H2AC18, H3-3A, HES1, HNRNPA2B1, HSPB1, HSPG2, ICAM1, IER3, IFITM1, IFITM3, IFNGR2, IL1A, IQGAP2, ITGA6, ITGB1, ITGB4, ITGB5, ITM2A, ITM2C, JPT1, JUN, JUND, KCNE3, KITLG, KLF5, KRT16, KRT18, KRT4, KRT8, LAMA3, LAMA5, LAMB1, LAMC2, LRP1, LY96, LYPD2, MAL, MGST3, MMP1, MSLN, MT1A, MT1B, MT1F, MT1G, MT1H, MT1HL1, MT1M, MT1X, MUC1, MUC13, MUC4, MUC5B, NEDD9, NFKBIA, NFKBIZ, NR4A1, NRN1, NRP2, OGFRL1, P4HA2, PADI1, PANK4, PAWR, PDGFA, PDIA3, PDPN, PDZK1IP1, PHACTR2, PHLDB2, PLAC8, PLEKHS1, PLTP, PMEPA1, PNN, POLR2J3, PPBP, PRDX2, PRDX6, PROM1, PRRC2C, PRSS23, PSG1, PSG11, PSG2, PSG3, PSG4, PSG5, PSG6, PSG7, PSG8, PSG9, PTHLH, PTN, PXDC1, PYCARD, RBMS3, RDX, RERE, RFK, RND3, RPL14, RTN4, S100A10, S100A2, S100A4, SAT1, SCEL, SCNN1A, SELENOM, SERPINH1, SFTPD, SKAP2, SKIL, SLC12A2, SLC34A2, SLC44A4, SMAD5, SMAD7, SPARC, SPINK1, SPINT2, SPP1, SRRM2, ST3GAL5, SYNE2, TAGLN, TFF3, TFPI, TGFB2, TGFBI, TIMP1, TIPARP, TMEM14A, TMPRSS11A, TP53INP1, TPM1, TRIB1, UPK3A, UPK3BL1, UPK3BL2, UTP20, VEGFA, VIM, VMP1, VWA5A, WASF2, WSB1, ZFP36

Column: mmc6.xlsx-Table_S5D-Unnamed_5
Genes (190): ABCA1, ACSL1, ACTN1, ADAMTS1, ADAMTS5, AGRN, ALDH1A1, ANKRD1, AOPEP, APBB2, AREG, ARL4C, ATF3, ATP6V0B, ATP6V0D2, BCAM, BGN, BMP2, BTG1, BTG2, C1GALT1, CALD1, CAVIN1, CCND1, CD47, CD74, CD9, CGNL1, CIB1, CLDN4, CLDN7, CLU, CMPK1, COL17A1, COX7A1, CRABP2, CST6, CTSA, CYBA, DAG1, DAPP1, DBNDD2, DDX46, DEPP1, DKK1, DST, DUSP9, ECE1, ECRG4, EDN1, EGFR, EIF2S3, ELF3, ELOVL5, ENPP3, EXT1, F3, FAM107B, FCMR, FERMT1, FLNA, FN1, FOS, FOSB, FST, GABRP, GAS6, GATA3, GLRX, GLS, GNG11, GOLIM4, GOT2, GPC1, GPRC5A, GUCA2A, H2AC18, H3C13, H3C14, HNRNPA2B1, HSPB1, HSPG2, ICAM1, IER3, IL1A, IQGAP2, ITGA6, ITGB1, ITGB4, ITGB5, ITM2C, JUND, KCNE3, KITLG, KLF5, KRT18, LAMA3, LAMB1, LAMC2, LRP1, LY96, MAL, MGST3, MMP1, MT1E, MUC1, MUC13, MUC4, MUC5B, NCCRP1, NEDD9, NFKBIA, NFKBIZ, NR4A1, NRN1, NRP2, OGFRL1, P4HA2, PADI1, PANK4, PDGFA, PDIA3, PDPN, PDZK1IP1, PEBP1, PHACTR2, PHLDB2, PLAC8, PLEKHS1, PLTP, PMEPA1, PNN, PPBP, PRDX2, PRDX6, PROM1, PRRC2C, PRSS23, PTHLH, PTN, PXDC1, PYCARD, RBMS3, RDX, RERE, RFK, RND3, RPL14, RTN4, S100A2, S100A5, SAA1, SAT1, SCEL, SCNN1A, SELENOM, SERPINH1, SFTPD, SKAP2, SKIL, SLC12A2, SLC34A2, SLC44A4, SMAD5, SMAD7, SPARC, SPINK1, SPINT2, SPP1, SRRM2, ST3GAL5, SYNE2, TAGLN, TFPI, TGFB2, TGFBI, TIMP1, TIPARP, TMPRSS11A, TP53INP1, TPM1, TRIB1, UPK3A, UTP20, VEGFA, VMP1, VWA5A, WASF2, WSB1, ZFP36

Column: mmc6.xlsx-Table_S5D-Unnamed_6
Genes (177): ABCA1, ACSL1, ACTN1, ADAMTS1, ADAMTS5, AGRN, ALDH1A1, ANKRD1, AOPEP, APBB2, AREG, ARL4C, ATF3, ATP6V0B, ATP6V0D2, BCAM, BGN, BMP2, BTG1, CALD1, CAVIN1, CCND1, CD47, CD9, CGNL1, CIB1, CLDN4, CLU, CMPK1, COL17A1, COX7A1, CRABP2, CST6, CTSA, CYBA, DAG1, DAPP1, DBNDD2, DDX46, DEPP1, DKK1, DST, DUSP9, ECE1, ECRG4, EDN1, EGFR, ELF3, ELOVL5, ENPP3, EXT1, F3, FCMR, FERMT1, FLNA, FN1, FOS, FOSB, FOXQ1, FST, GABRP, GAS6, GATA3, GCLM, GLS, GOLIM4, GOT2, GPC1, GPRC5A, H3-3A, HES1, HPS5, HSPB1, HSPG2, ICAM1, IER3, IFITM3, IFNGR2, IL1A, IQGAP2, ITGA6, ITGB1, ITGB4, ITGB5, ITM2A, ITM2C, KCNE3, KITLG, KLF5, KRT18, KRT4, KRT8, LAMA3, LAMB1, LAMC2, LY96, MAL, MGST3, MUC13, NEDD9, NFKBIA, NFKBIZ, NR4A1, NRN1, NRP2, OGFRL1, P4HA2, PADI1, PANK4, PAWR, PDGFA, PDIA3, PDPN, PHACTR2, PHLDB2, PLEKHS1, PLTP, PMEPA1, PNN, PPBP, PRDX2, PRDX6, PROM1, PRRC2C, PRSS23, PTHLH, PTN, PYCARD, RBMS3, RDX, RFK, RND3, RTN4, S100A10, S100A2, S100A4, SAT1, SCEL, SCNN1A, SELENOM, SERPINH1, SFTPD, SKAP2, SKIL, SLC12A2, SLC34A2, SLC44A4, SMAD5, SMAD7, SPARC, SPINK1, SPINT2, SPP1, SRRM2, ST3GAL5, SYNE2, TAGLN, TFF3, TFPI, TGFB2, TGFBI, TIMP1, TIPARP, TMEM14A, TMPRSS11A, TP53INP1, TPM1, TRIB1, UPK3A, UTP20, VEGFA, VIM, VMP1, VWA5A, WASF2, WSB1, ZFP36

Column: mmc9.xlsx-Table_S8A-Unnamed_4
Genes (848): A2M, AAMDC, AASDHPPT, ABCA1, ABCA12, ABHD14A-ACY1, ACAT1, ACCSL, ACIN1, ACKR3, ACO2, ACOT9, ACP3, ACSL3, ACTB, ACTG1, ACTN1, ACY1, ADAM15, ADAMTS7, ADGRL1, AFAP1L2, AGBL3, AGPAT3, AGRN, AGTRAP, AHNAK, AKAP9, AKIP1, AKR1A1, AKR1B1, ALDH2, AMOTL1, AMOTL2, ANKRD1, ANKRD11, ANKRD22, ANTXR2, ANXA2, ANXA3, ANXA8, ANXA8L1, AP1M1, AP2M1, APBA3, APBB2, APLP2, APOL1, APOL2, APOL3, APOL4, ARAP1, ARF1, ARF4, ARFGAP1, ARFRP1, ARHGAP21, ARHGAP42, ARID4B, ARL4C, ARL6IP5, ARPC5, ARRDC3, ARSA, ATG101, ATG9A, ATP6AP1, ATP6AP2, ATP6V0C, ATP6V0D1, ATP6V1B2, ATP6V1E1, ATP6V1G1, ATRX, B4GALT1, BACH1, BASP1, BAX, BCAM, BCL2L11, BCL7C, BLOC1S2, BMP1, BMP2, BMPR2, BNC2, BNIP2, BNIP3L, BOK, BOLA2, BOLA2B, BPGM, BRMS1, BSG, BTBD10, C21orf91, C2CD2, C5orf15, CALD1, CALM2, CALR, CALU, CAPG, CAPN2, CARHSP1, CAST, CAV1, CAV2, CAVIN1, CBX1, CCDC34, CCDC88C, CCDC91, CCL2, CCNG1, CCNL2, CCPG1, CCT7, CD151, CD59, CD69, CD70, CD80, CDC42EP3, CDC50A, CDH6, CDK14, CDKN1A, CDKN2B, CDYL, CEP170B, CERCAM, CERS3, CFDP1, CGNL1, CHD2, CHD6, CHID1, CHMP2A, CHMP5, CHPF, CHPF2, CKAP4, CLEC3A, CLIC3, CLIC4, CLPS, CLSTN1, CLTB, CLU, CNDP2, CNN2, CNN3, CNP, CNPY4, COA7, COL12A1, COL17A1, COL4A1, COL4A2, COL4A4, COL4A5, COL5A2, COLGALT1, COPE, CORO1C, COX7A1, CRABP2, CREB3L2, CREG2, CRELD2, CRIM1, CRYAB, CSF1, CSNK1E, CSNK1G1, CSRNP1, CSRP1, CST3, CTBP1, CTNNB1, CTSB, CTSH, CUEDC2, CYB5R3, CYLD, DAD1, DAPK3, DCTN1, DCTN2, DCTN3, DDIT4, DDX17, DEGS1, DENND3, DERL1, DESI2, DHRS3, DHRS9, DIABLO, DLGAP4, DNAJA4, DOCK9, DPCD, DPEP1, DPP7, DPP8, DRAXIN, DSP, DST, DUSP10, DUSP14, DYNC1I2, DYNLL1, ECE1, ECI2, ECM1, EDIL3, EFEMP1, EFNB2, EGFR, EHD1, EI24, EIF1B, EIF4A1, EIF4EBP2, EIF4G2, ELOB, EMC10, ENO2, ENTPD5, ENY2, EPB41, EPHA1, EPHB2, EPHB4, EPHB6, EPHX1, EPM2AIP1, ETS1, EVL, EXOC1, EXOC5, F3, FADD, FADS3, FAM110A, FAM20C, FAM234A, FAM32A, FAM53B, FAT1, FBXO6, FBXW7, FDFT1, FGFR1OP2, FGL2, FHL2, FHOD1, FKBP5, FKBP7, FKBP8, FLNA, FLNB, FLRT2, FMO2, FN1, FNBP1L, FNDC3B, FOSL2, FRMD6, FSCN1, FST, FURIN, FXYD6, FZD2, FZD6, GABARAP, GADD45A, GADD45B, GALNS, GAS6, GASK1B, GBA1, GGT6, GID8, GIPC1, GJB4, GLI2, GLIS3, GLS, GLUL, GNAI3, GNL3L, GOLGA7, GOLGB1, GORAB, GORASP1, GPATCH2, GPBP1, GPC1, GPR161, GPR68, GPR87, GPRC5A, GRB10, GRIN3B, GRN, GSK3B, GSS, GTF2B, GTF2I, GZMA, H1-0, H2AC18, H2BC8, H3-3A, HAGH, HDAC7, HDLBP, HELZ, HHIPL1, HIC1, HNRNPH1, HNRNPH3, HNRNPK, HOMER3, HOXA3, HOXB7, HP1BP3, HR, HS6ST1, HSD17B11, HSD17B12, HSP90B1, HSPA13, HSPA4L, HSPA5, HSPG2, ICAM1, IDUA, IER5, IFI30, IGSF9, IL18, IL27RA, ILF2, ILK, ING4, INHBA, IPPK, IQCJ-SCHIP1, IQGAP1, IRF3, IRX5, ISOC2, ITGA2, ITGAV, ITGB1, ITGB3, ITGB4, ITGB6, ITM2C, ITPR2, IWS1, JADE1, JAG1, JAK1, JPT1, KANSL1, KDM5B, KIAA0319L, KIAA1217, KIDINS220, KIF26B, KIF5B, KIFAP3, KIFC3, KLC1, KLF7, KLHL24, KMT2E, KNOP1, KNSTRN, KRT16, KRT18, LAMA3, LAMA4, LAMA5, LAMB1, LAMB3, LAMC1, LAMC2, LAMP1, LAMTOR3, LAP3, LAPTM4A, LBH, LCP1, LDLR, LEMD3, LEPROT, LGALS3BP, LGMN, LIMA1, LMAN1, LMNA, LPCAT1, LPP, LRIG3, LRP3, LRPAP1, LRRFIP1, LTB, LTBP4, LUZP1, MAD2L2, MAGED2, MAML2, MAP1LC3A, MAP2K3, MAP7D1, MAPKAPK5, MARCKSL1, MARK3, MCUB, MDK, MDM2, MDM4, MECOM, MED13L, MEGF6, MICAL2, MLF2, MMP14, MNDA, MOB3B, MORF4L2, MPG, MPP7, MPRIP, MPZL1, MRPL28, MRPS21, MRPS26, MSLN, MTCL1, MTPN, MTRES1, MVD, MYDGF, MYL12B, MYL9, MYO6, MYO9B, NAPA, NAV2, NBL1, NCDN, NCKAP5, NCOR2, NCSTN, NDE1, NDN, NDUFB11, NDUFB7, NECTIN4, NEDD9, NET1, NFAT5, NFKB1, NFKB2, NFKBIE, NIBAN2, NKTR, NME1, NOCT, NPRL3, NR3C1, NRP1, NSMCE2, NTAN1, NTF4, NUAK1, NUCB1, NUCB2, NUCKS1, OPLAH, OPTN, OS9, OSTC, P4HA2, PAK1, PALMD, PANK4, PARM1, PAWR, PBX1, PBXIP1, PCGF3, PCGF6, PCLO, PCMTD2, PCNA, PDCL3, PDE4A, PDHB, PDIA3, PDIA4, PDIA6, PDLIM7, PDPN, PDZK1IP1, PEAK1, PERP, PFKP, PGM2, PHACTR4, PHAX, PHC2, PHF20L1, PHLDA3, PHLDB2, PIDD1, PIEZO1, PIGF, PIGK, PIK3C2G, PIN1, PIP5K1C, PITX1, PKN1, PKP2, PLCH2, PLCXD2, PLD1, PLD3, PLEKHA1, PLEKHN1, PLOD1, PLOD2, PLPP2, PLS3, PLSCR3, PLTP, PLXDC2, PLXNB1, PLXNB2, PMEPA1, POLR2G, PON2, PPDPF, PPIB, PPP2CA, PPP4R3A, PPP5C, PRDM2, PRDX2, PRICKLE1, PRKAR1A, PRKCSH, PRKX, PRP4K, PRRC2B, PRRG4, PSAP, PSMB10, PSMB2, PSMB5, PSMC3, PTGFRN, PTGIS, PTGS2, PTHLH, PTK2, PTK7, PTP4A1, PTPN1, PTPRE, PTPRF, PTPRM, PTTG1IP, PVR, PWWP2A, PYGO1, RAB18, RAB1A, RAB34, RAB38, RAB5C, RAB7B, RAB9A, RABAC1, RAD23B, RAD51AP2, RAI14, RALA, RARB, RASAL2, RASSF1, RASSF5, RBCK1, RBL2, RBMS1, RDX, RERE, REST, RGS12, RGS16, RHOA, RHOBTB2, RHOC, RHOD, RHOQ, RIC8A, RILPL1, RIN2, RIPK4, RNF126, RNH1, ROBO1, RPS27L, RRAS, RRBP1, RREB1, RSU1, RTCB, RTKN, RUFY2, RUNX1, S100A2, SAMD12, SAMD4A, SARDH, SCAND1, SCD, SCHIP1, SCOC, SCYL1, SDF4, SEC11A, SEC11C, SEC13, SEC22B, SEC31A, SEC62, SEC63, SELENOM, SEMA3C, SEMA3E, SEMA6A, SEPTIN11, SEPTIN7, SERINC1, SERPINE1, SERPINH1, SERTAD1, SESN1, SESN3, SETD3, SF3B1, SFN, SH3BP4, SH3GLB1, SHISA5, SHROOM2, SIAH1, SIK1, SLAIN2, SLC20A1, SLC2A13, SLC38A10, SLC39A6, SLC41A1, SLC52A1, SLC52A2, SLC9A1, SMAD7, SMAP1, SMC4, SMOX, SMTN, SMURF2, SNAI2, SNRNP70, SNUPN, SON, SORCS2, SPAG9, SPARC, SPIN1, SPINT1, SPINT2, SPON2, SPP1, SPTAN1, SRA1, SRGAP3, SRPK2, SRRT, SRSF6, SS18, SSR1, ST14, STARD13, STK38L, STON2, STOX2, STX7, SULF2, SUMO2, SUMO3, SUMO4, SUN1, SUN2, SVIL, SYNJ2, SYNPO, SYT8, TAGLN, TAGLN2, TAGLN3, TANC1, TAX1BP3, TBC1D1, TBC1D2, TBC1D9B, TBCB, TBCD, TCF3, TCIRG1, TCN2, TENT5A, TENT5B, TES, TET2, TGFB1, TGFB2, TGFBI, TGFBR1, TIA1, TIGAR, TIMP2, TIPRL, TLN1, TMBIM1, TMED10, TMED7, TMED7-TICAM2, TMED9, TMEM123, TMEM128, TMEM132A, TMEM141, TMEM205, TMEM263, TMEM51, TMEM59, TMEM86A, TMEM98, TMF1, TMPRSS11D, TMX4, TNNI2, TOB1, TOB2, TOP1, TP53INP1, TP73, TPM1, TPM4, TPR, TPTEP2-CSNK1E, TRA2A, TRAF2, TRAK1, TRAPPC3, TRIM29, TRIM59, TSC22D3, TSEN15, TSPAN13, TSPAN3, TSPAN31, TSPAN6, TTC1, TTC24, TTC3, TTYH3, TUBA3D, TUBB, TUBB2B, TUBB4A, TUBB6, TUBGCP2, TULP4, TXNDC9, UBA6, UBE2D1, UBE2H, UBE2I, UBE2J1, UFC1, UGGT2, ULK1, UPK1B, UPP1, USF1, USP22, UTP23, UXS1, VAMP4, VAV2, VEGFA, VGLL4, VIM, VPS13C, VSNL1, WASHC3, WBP1, WDR1, WFIKKN1, WNK1, WNT5B, WNT7A, WNT7B, WSB1, WWC2, XPNPEP1, YES1, YIF1A, YIPF2, YIPF4, YIPF5, YWHAZ, ZBTB43, ZDHHC9, ZFAND2A, ZFAND6, ZFP90, ZMAT3, ZMYM2, ZMYND8, ZNF24, ZNF281, ZNF354B, ZNHIT1, ZYX

Column: mmc9.xlsx-Table_S8A-Unnamed_6
Genes (758): A2M, AASDHPPT, ABCA1, ABCA12, ACAT1, ACCSL, ACIN1, ACKR3, ACO2, ACOT9, ACP3, ACSL3, ACTB, ACTG1, ACTN1, ADAM15, ADAMTS7, ADGRL1, AGPAT3, AGRN, AKAP9, AKIP1, AKR1A1, AKR1B1, ALDH2, AMOTL1, AMOTL2, ANKRD1, ANKRD11, ANKRD22, ANTXR2, ANXA2, AP1M1, AP2M1, APBA3, APBB2, APLP2, ARAP1, ARF1, ARF4, ARFRP1, ARHGAP21, ARHGAP42, ARID4B, ARL4C, ARL6IP5, ARPC5, ARRDC3, ARSA, ATG101, ATP6AP1, ATP6AP2, ATP6V0D1, ATP6V1B2, ATRX, B4GALT1, BACH1, BCAM, BCL7C, BLOC1S2, BMP1, BMP2, BMPR2, BNC2, BNIP2, BNIP3L, BOK, BPGM, BRMS1, BTBD10, C21orf91, C2CD2, C5orf15, CALD1, CALR, CALU, CAPG, CAPN2, CARHSP1, CAST, CAV1, CAV2, CAVIN1, CBX1, CCDC34, CCDC88C, CCDC91, CCL2, CCND2, CCNG1, CCNL2, CCPG1, CCT7, CD151, CD69, CD70, CD80, CDC42EP3, CDC50A, CDH6, CDK14, CDKN1A, CDKN2B, CDYL, CEP170B, CERCAM, CERS3, CFDP1, CGNL1, CHD6, CHID1, CHMP2A, CHMP5, CHPF, CHPF2, CKAP4, CLEC3A, CLIC3, CLIC4, CLPS, CLSTN1, CLTB, CLU, CNDP2, CNN2, CNN3, CNP, CNPY4, COA7, COL12A1, COL17A1, COL4A2, COL4A4, COL4A5, COL5A2, COLGALT1, CORO1C, COX7A1, CRABP2, CREB3L2, CREG2, CRELD2, CRIM1, CRYAB, CSF1, CSNK1G1, CSRNP1, CSRP1, CST3, CTBP1, CTNNB1, CTSB, CTSH, CUEDC2, CYB5R3, CYLD, DAD1, DAPK3, DCTN2, DCTN3, DDIT4, DDX17, DEGS1, DENND3, DERL1, DESI2, DHRS3, DHRS9, DIABLO, DLGAP4, DNAJA4, DOCK9, DPCD, DPEP1, DPP7, DPP8, DRAXIN, DSP, DST, DUSP10, DUSP14, DYNC1I2, DYNLL1, ECE1, ECI2, ECM1, EDIL3, EFEMP1, EFNB2, EGFR, EHD1, EI24, EIF1B, EIF4A1, EIF4EBP2, EIF4G2, ELOB, EMC10, ENO2, ENTPD5, ENY2, EPB41, EPHA1, EPHB2, EPHB4, EPHB6, EPHX1, EPM2AIP1, ETS1, EVL, EXOC1, EXOC5, F3, FADD, FADS3, FAM110A, FAM20C, FAM234A, FAM32A, FAM53B, FBXO6, FBXW7, FDFT1, FGFR1OP2, FGL2, FHL2, FHOD1, FKBP5, FKBP7, FKBP8, FLNA, FLNB, FLRT2, FMO2, FN1, FNBP1L, FNDC3B, FOSL2, FRMD6, FSCN1, FST, FURIN, FZD2, FZD6, GADD45A, GADD45B, GALNS, GAS6, GASK1B, GBA1, GGT6, GID8, GIPC1, GJB4, GLI2, GLIS3, GLS, GLUL, GNAI3, GNL3L, GOLGA7, GOLGB1, GORAB, GORASP1, GPATCH2, GPBP1, GPC1, GPR161, GPR68, GPR87, GPRC5A, GRB10, GRIN3B, GRN, GSK3B, GSS, GTF2B, GTF2I, GZMA, H1-0, H3-3A, HDAC7, HELZ, HIC1, HNRNPH1, HNRNPH3, HNRNPK, HOXA3, HOXB7, HP1BP3, HR, HS6ST1, HSD17B11, HSD17B12, HSP90B1, HSPA13, HSPA5, HSPG2, ICAM1, IDUA, IER5, IFI30, IGSF9, IL18, IL27RA, ILF2, ILK, ING4, INHBA, IPPK, IQGAP1, IRF3, IRX5, ISOC2, ITGA2, ITGAV, ITGB1, ITGB3, ITGB4, ITGB6, ITM2C, ITPR2, IWS1, JADE1, JAG1, JAK1, KANSL1, KDM5B, KIAA0319L, KIAA1217, KIDINS220, KIF26B, KIF5B, KIFAP3, KIFC3, KLF7, KLHL24, KMT2E, KRT18, LAMA3, LAMA4, LAMB1, LAMB3, LAMC1, LAMC2, LAMP1, LAMTOR3, LAP3, LAPTM4A, LCP1, LDLR, LEMD3, LEPROT, LGALS3BP, LGMN, LIMA1, LMAN1, LMNA, LPCAT1, LPP, LRIG3, LRP3, LRPAP1, LTBP4, LUZP1, MAD2L2, MAML2, MAP1LC3A, MAP2K3, MAP7D1, MAPKAPK5, MARCKSL1, MARK3, MCUB, MDK, MDM2, MDM4, MECOM, MED13L, MEGF6, MICAL2, MLF2, MMP14, MNDA, MOB3B, MORF4L2, MPP7, MPZL1, MRPL28, MRPS21, MRPS26, MTCL1, MTPN, MTRES1, MVD, MYDGF, MYL9, MYO6, MYO9B, NAPA, NAV2, NCDN, NCOR2, NCSTN, NDE1, NDN, NDUFB11, NDUFB7, NECTIN4, NEDD9, NET1, NFAT5, NFKB1, NFKB2, NFKBIE, NIBAN2, NKTR, NME1, NOCT, NPRL3, NR3C1, NRP1, NSMCE2, NTAN1, NTF4, NUAK1, NUCB1, NUCKS1, OPLAH, OPTN, OS9, OSTC, P4HA2, PAK1, PALMD, PANK4, PARM1, PAWR, PBX1, PBXIP1, PCGF3, PCGF6, PCLO, PCMTD2, PCNA, PDCL3, PDE4A, PDHB, PDIA3, PDIA4, PDIA6, PDLIM7, PDPN, PEAK1, PERP, PFKP, PGM2, PHACTR4, PHAX, PHC2, PHF20L1, PHLDB2, PIDD1, PIEZO1, PIGF, PIGK, PIK3C2G, PIN1, PIP5K1C, PITX1, PKN1, PKP2, PLCH2, PLD1, PLD3, PLEKHA1, PLEKHN1, PLOD1, PLOD2, PLPP2, PLS3, PLSCR3, PLTP, PLXDC2, PLXNB1, PMEPA1, POLR2G, PON2, PPIB, PPP2CA, PPP4R3A, PPP5C, PRDM2, PRDX2, PRICKLE1, PRKAR1A, PRKCSH, PRKX, PRP4K, PRRC2B, PRRG4, PSAP, PSMB10, PSMB2, PSMC3, PTGFRN, PTGIS, PTGS2, PTHLH, PTK2, PTK7, PTP4A1, PTPN1, PTPRE, PTPRF, PTPRM, PTTG1IP, PWWP2A, PYGO1, RAB18, RAB1A, RAB34, RAB38, RAB5C, RAB7B, RAB9A, RAD23B, RAD51AP2, RAI14, RALA, RASAL2, RASSF1, RASSF5, RBCK1, RBL2, RBMS1, RDX, REST, RGS12, RGS16, RHOA, RHOC, RHOD, RHOQ, RIC8A, RILPL1, RIN2, RIPK4, RNF126, RNH1, ROBO1, RPS27L, RRAS, RRBP1, RSU1, RTCB, RTKN, RUFY2, RUNX1, S100A2, SAMD12, SAMD4A, SARDH, SCAND1, SCD, SCOC, SCYL1, SDF4, SEC11A, SEC11C, SEC13, SEC22B, SEC31A, SEC62, SEC63, SELENOM, SEMA3C, SEMA3E, SEMA6A, SEPTIN11, SEPTIN7, SERINC1, SERPINE1, SERPINH1, SERTAD1, SESN1, SESN3, SETD3, SF3B1, SH3BP4, SH3GLB1, SHISA5, SIAH1, SLAIN2, SLC20A1, SLC2A13, SLC38A10, SLC39A6, SLC41A1, SLC9A1, SMAD7, SMAP1, SMC4, SMOX, SMTN, SMURF2, SNAI2, SNRNP70, SNUPN, SON, SORCS2, SPAG9, SPARC, SPIN1, SPINT1, SPINT2, SPON2, SPP1, SPTAN1, SRGAP3, SRPK2, SRRT, SS18, SSR1, ST14, STK38L, STON2, STOX2, STX7, SULF2, SUMO2, SUMO3, SUN1, SUN2, SVIL, SYNJ2, SYNPO, SYT8, TAGLN, TAGLN3, TANC1, TAX1BP3, TBC1D1, TBC1D2, TBC1D9B, TBCB, TBCD, TCF3, TCIRG1, TCN2, TENT5A, TENT5B, TES, TET2, TGFB1, TGFB2, TGFBI, TGFBR1, TIA1, TIGAR, TIPRL, TLN1, TMED10, TMED7, TMED9, TMEM123, TMEM128, TMEM132A, TMEM141, TMEM205, TMEM263, TMEM51, TMEM59, TMEM86A, TMEM98, TMF1, TMPRSS11D, TMX4, TNNI2, TOB2, TOP1, TP53INP1, TP73, TPM1, TPM4, TPR, TRA2A, TRAF2, TRAK1, TRAPPC3, TRIM29, TRIM59, TSC22D3, TSEN15, TSPAN13, TSPAN3, TSPAN31, TSPAN6, TTC1, TTC24, TTC3, TTYH3, TUBB, TUBB2B, TUBB4A, TUBB6, TUBGCP2, TXNDC9, UBA6, UBE2D1, UBE2H, UBE2J1, UFC1, UGGT2, ULK1, UPK1B, UPP1, USF1, USP22, UTP23, UXS1, VAMP4, VAV2, VEGFA, VGLL4, VIM, VPS13C, VSNL1, WASHC3, WBP1, WDR1, WFIKKN1, WNK1, WNT5B, WNT7A, WNT7B, WSB1, WWC2, XPNPEP1, YES1, YIF1A, YIPF2, YIPF4, YIPF5, YWHAZ, ZBTB43, ZDHHC9, ZFAND2A, ZFAND6, ZFP90, ZMAT3, ZMYM2, ZMYND8, ZNF24, ZNF281, ZNF354B, ZNHIT1, ZYX
